Paper: PMC8614963
Source: Rummagene, which extracts columns of genes from supplementary tables. Genes are given as human symbols even where the study used another organism, and not in the table's order.

Column: antibiotics-10-01280.nxml--Gene_Symbol
Caption: piglets fed C, T1, and T2 diets, top 18 DEPs are presented in the **Table 3**  List of differentially expressed proteins (DEPs) identified (Top 18) as upregulated (≥1) and downregulated (≤−1) proteins based on log2 fold change, log2 (FC) data in piglets fed T1 and T2 diets in comparison to the control dietAPOA4SERPINC1PROCC6ADIPOQCRPJCHAINC1QCKRT14THBS1C9VTNORM1PROS1FN1C5KRT10CA2
Genes (18): CA2 SERPINC1 ADIPOQ APOA4 C6 FN1 THBS1 C1QC JCHAIN PROS1 KRT14 PROC ORM1 C9 VTN C5 CRP KRT10
